Gene lists read by software from the paper's tables and supplementary files (Rummagene). Names were converted to human gene symbols, whatever the organism studied; row order is not kept.

Genes (18): BRD4, FLT3, KRAS, PTPN11, CEBPA, TET2, EZH2, DNMT3A, IDH2, MED12, ABCB1, RTEL1, ETV6, WAC, NPM1, NRAS, WT1, TP53
Column: 41467_2024_51646_MOESM1_ESM.docx-0-gene

Genes (18): OAS3, OAS1, IRF7, PSIP1, USP22, UBXN7, OAS2, FBXO11, TOPORS, UCK2, MAVS, IRF3, UBE2K, TXNL4B, DYNLL1, NSMCE2, PCBP1, HDAC2
Column: 41467_2024_51646_MOESM5_ESM.xlsx-Supplementary_Data_2-Unnamed_8

Paper: PMC11358519
